Paper: PMC7018637
Source: Rummagene, which extracts columns of genes from supplementary tables. Genes are given as human symbols even where the study used another organism, and not in the table's order.

Column: JOA-236-549-s001.docx-1-Gene
Caption: fragments of 90–210 bp and 62 °C Tm (± 1 °C) (Supporting Information Table **S2**)  Fig. S1. Relative mRNA quantity comparison in RNase‐treated (+RNase, globin‐depleted) and non‐RNase treated (–RNase, non‐globin‐treated) samples. An approximately one‐fold decrease in relative quantity was seen in globin‐depleted samples. Three untreated control HH29 hearts where used, with the same hearts used in both groups. Fig. S2. Normalised expression of GJA5 in non‐experimental control hearts for RNase‐treated (globin‐depleted) and non‐RNase‐treated (non‐globin‐depleted). Fig. S3. Analysis of reference gene stability by qPCR in HH35 OFT‐banded hearts by Genorm, BestKeeper and normFinder (n = 4 OFT‐banded, 4 sham, 4 untreated hearts). Fig. S4. qPCR reference gene primer optimisation. Fig. S5. RNA sequencing correlation in OFT‐banded and sham controls, using non‐corrected fold change (FC) values compared with qPCR, demonstrate a close relationship: r(16) = 0.98, P ≤ 0.0001 (n = 17). Fig. S6. OFT‐banded hearts show unbiased mapping to distinct clusters based on a profile of 45 genes linked to cardiac development and stress (all genes are shown in Tables 1 and S7) Table S1. Oligonucleotide design for globin gene hybridisation. Table S2. qPCR primer sequences Table S3. qPCR on globin‐depleted and non‐globin‐depleted mRNA show consistency of mean Cq Table S4. RNA sequencing of housekeeping and qPCR reference genes at HH29 shows consistent expression. Table S5. Comparison of targeted genes by RNA sequencing and qPCR at HH29 and HH35. Table S6. Molecular pathway analysis of significant differentially regulated genes in OFT‐banded hearts. Table S7. Fragment per kilobase per million (FPKM) of genes of biological interest from RNA sequenced OFT‐banded and sham control hearts Table S8. RNA sequencing gene regulation (OFT‐banded vs sham) by DEseq  Click here for additional data file
Genes (18): TRPV4 PRKAG3 PVALB HBG2 MYL1 LDHB HBZ S100A11 TBX3 GAPDH TBP DNAJC6 ITPK1 HBB EEF1A1 TNNC2 HDAC7 HBG1
